Source: Rummagene, which extracts columns of genes from supplementary tables. Genes are given as human symbols even where the study used another organism, and not in the table's order.

Genes (580): CD74, P2RX7, CYBRD1, HSPB8, CKB, NEBL, LRP1, TMEM94, PLCE1, HEG1, UBD, NPR1, SLC44A2, NEK6, DGKD, DRC4, CTSZ, KCND1, RRAD, ACTG1, LATS2, NRBP2, NOTCH2, UBAP2, ATP2B2, SOX13, LRRC3, LRRC14, CDAN1, SYNE2, CSF1, KIF5C, BMP2, PXN, MCAM, NEDD9, MED9, RPS6KA4, PPP1R1A, KMT2E, CD276, ZFP36, MAP1B, TENT5B, LAMB2, BMP1, MAPK8IP1, AHNAK2, TMEM139, LAMA3, SPSB1, SLC6A8, RBM6, COL18A1, CCN2, CDHR2, RBMS2, PLP2, NCKAP5L, THBS1, MSN, MFGE8, PIK3R2, ITGB3, ETS1, CCDC13, TRIB1, HTT, BCAT2, FYCO1, GPC1, CCND1, APCS, RNF144A, TRIO, TRIM14, ADGRD1, TSPAN15, STRIP1, FSCN1, FGL1, MYOF, VSTM2L, MAP1S, AMOT, PHLDA1, HSPG2, TIMP3, H3C4, FAT1, SOWAHA, SLC35C1, HABP2, TIMP1, CA12, G6PD, TTC9, SLC41A1, HPR, MLLT6, TRIM8, GCNT4, COL4A2, PGM2L1, FOXRED2, SP2, TRIM47, SOD2, MYRF, LNX2, DDX11, DOCK6, KLHDC8B, CCN1, LRFN3, PLXND1, CDA, TFE3, FGB, FOXA2, RHBDF2, COLGALT1, KIAA1549, RASD1, DLG3, HK1, NABP1, PAM, HAMP, MYO7A, TUSC3, SMPDL3B, ANXA1, DUSP5, GALNT7, QPCT, MB21D2, TLN1, SLC20A1, COL5A3, ETV6, CDKN2B, LZTR1, CELSR2, HSPB1, TNPO2, CASZ1, FADS3, LBP, BCL9L, VIM, LGALS1, TMSB10, BCAM, ARHGAP44, EEF2K, AKAP12, PLCG1, HDAC7, RRAS, TGM2, TACSTD2, ZC3H12A, PEAK1, DUSP1, TNFSF13, SUSD1, PRKAA2, MAP2, FLOT2, ANPEP, PLXNA3, COL6A1, C1R, MAPK8IP2, SLC6A6, TNRC18, RGS14, ADCY6, RAB11FIP5, PTPN14, PPP1R15A, ABCC1, RASAL2, LEAP2, NCOR2, IRF9, CAVIN1, SDC3, CNNM1, SLC25A23, CIB2, ABLIM1, SAA1, FLNA, TRAM2, TMOD2, TENM3, JAG1, PNMA1, TNFAIP1, OAS3, UBR4, MAP4, C6, TPM4, MSH2, SLC2A1, ZFP36L1, KLHL29, PRRC2A, INPP4A, FSTL1, QSOX1, PHLDA2, DKK3, TAPBP, LPCAT1, SLC16A12, STX3, MMP14, STAT3, LCOR, SLC35F6, CXCL2, IFITM3, SRGAP2B, SRRM2, NAV1, SOX4, DNAAF9, CYB5R3, NATD1, MAP9, KIF7, TLCD2, SSH3, GALNT2, DENND6B, MDGA1, TNFRSF21, MOB3A, ID1, PLK3, KLHL31, ATF7, EGFR, TIMP2, TOB2, VSTM4, CLSTN1, ABCA3, C4B, TFPI, SLC25A29, PEG10, KRT7, GNG7, SSH1, BICC1, SACK1H, LRRC66, ICAM1, TPM2, CDC42EP1, CDHR5, DGCR2, PLOD1, BBS7, CXCL8, AMOTL2, H6PD, MX1, ITGA2, C1orf198, ID3, IFI6, PLA2G2A, EVC, LIPH, NFKBIZ, SELENON, UPF1, SPON1, CSRP1, PDLIM1, WWC1, OXCT1, MGLL, TCEAL9, ANKS1A, CSRNP1, GRB2, IL18, CDH11, OBSL1, ADAMTS17, GYS1, GIT2, SAA2, SRGAP1, TNFSF14, DAGLA, TMEM184A, CTSA, LAMA5, ARID5B, PFKP, NUP210, ACTN1, ECM1, SLC12A7, CLSTN3, ATP8B2, TUBGCP6, KLHL4, TMEM184B, AHNAK, ARFGEF3, TGFBR2, PTBP1, ENGASE, SERPING1, DLG5, ST14, FOSL2, OAS2, IGF2R, TMEM131, TANC2, PIEZO1, FGG, GLIPR2, PPP2R5B, LZTS3, NFASC, NPAS2, CHD7, PLEKHM1, SOCS3, NPTXR, SCRN1, SAMD4A, FILIP1L, ISG15, TMEM151A, NUCB1, NECTIN1, TNFAIP2, TRIM69, FKBP9, CLTCL1, CREB5, ZYX, FMNL2, UBASH3B, RNF157, ENTPD2, NPR2, C4A, ATP9A, CADM4, ACTB, SLC9A1, CNOT12, PPL, TNFRSF1A, TPRN, BSN, TNFRSF12A, KLF6, CLDN1, NIBAN2, CYTH3, CYP2E1, NID1, PAG1, NCS1, ARHGEF17, HP, SH3PXD2B, ZSWIM5, ADAM21, MYO1D, VASH1, MRTFB, MMP24, SAMD9L, FBN1, ARHGEF37, FMOD, IL27RA, STK10, RHBDF1, PIP5K1C, LRP10, DBNDD1, FAM171A1, DRAM1, PKM, HID1, DBN1, CASTOR2, FGFRL1, FGA, IL1R1, EHD1, SNPH, CIC, KMT2B, DAPK3, PNRC1, KRT19, ANKRD1, PACS1, PIAS3, BIRC3, PLBD2, CRIM1, CNTNAP1, CLIP3, SEZ6L2, SRPX2, ITGA3, TMEM176A, GDPD5, CHRNB1, MYLK, SHC2, ZC3H3, MYH9, NNMT, ATN1, MICAL2, MT1M, PUF60, CCDC149, SRGAP2, PTPRS, PLIN5, TPPP, MUC3A, VSIG10, PDZK1IP1, OSMR, MAD1L1, CELSR1, UNC5CL, EPHA2, P4HB, MICAL3, EXT1, CFB, TRNP1, MFSD2A, IGF2, OASL, RANGAP1, IQGAP1, C1orf226, GREB1, MTCL2, P3H3, ELFN1, GBP1, PLEC, CD24, IGFBP4, WWC3, RSAD2, CX3CL1, TTYH3, NTN1, CDSN, ACAP3, CNN2, UNC13D, PRR15L, AKR1B1, LRRC8A, CCL20, SPTB, ETS2, ITGA5, CITED4, IL32, NTN4, EHD4, SEC31B, ATP2B4, SLFN5, COL7A1, MIDN, YBX3, JUNB, NACC2, LBH, SHROOM1, CMPK2, EHD2, PKD1, PLXNA1, SMTN, TXNIP, AHDC1, DSG2, S100A11, PLOD2, GIT1, CTSK, TMEM178B, LGALS3BP, SERPINA11, ADCY9, KLRD1, RNF213, MEGF9, CHI3L1, LAMC2, EPPK1, HLA-B, TFR2, EP300, TNS1, IDS, MARCKSL1, APBA1, KIFC2, CDC42BPB, C3, ATF3, PALLD, LAMC1, TJP2, PODXL, SCRIB, SFN, RUSC2, SIPA1L3, PODXL2, SPNS2, STS, NALF2, UBALD2, GNAO1, CHPF, WHR1, ALPK3, CD44, STXBP1, MELTF, TAX1BP3, HELZ2, AGRN, LGALSL, RHOQ, PTDSS2, CGN, MROH6, CCDC120, EPOP, ZBTB20, APH1B, MAN2B2, PLA2G4C, JUN, TIAM1, BMP8B, ZNF704, RAI1, RAB22A, CLDN9, ATOH8, SCARA3, CDK18, CROCC, S100A6, FGD5, STK39, NYNRIN
Column: 41467_2018_6739_MOESM6_ESM.xlsx-Feuil1-Supplementary_Data_3_Down-regulated_mRNA_identified_in_RNAseq
Caption: and CGIs contacts influence infected and non-infected PHH gene expression (Methods). A total of 11**3**  Supplementary Data 3

Genes (763): POU2F1, ZFC3H1, PNMA3, RNF167, B3GNT5, ZNF280C, PCDHAC2, ABHD1, STOML1, CERT1, GPD1L, MRRF, ODC1, GEMIN2, TM9SF1, GPR12, SECISBP2, SLC15A3, CPQ, PDCD11, WDR13, PIGO, SIX1, SLC6A9, GNPDA2, ISL2, SEL1L, TBX6, CYRIB, ITGA4, SERINC2, NBPF3, SRD5A1, PMPCB, GRB14, TPPP2, AOX1, ARPC5, STAT5B, TPST1, PXDN, NUP88, PIGM, PYROXD1, U2AF1L4, GGT7, FCHSD1, PCSK4, PLA2R1, GMIP, CXCL1, ZNF107, DGKH, USP25, SWT1, ASPDH, PSMG2, ANXA4, PEAR1, KYAT3, ABCA7, PRR5, FZR1, TMPRSS2, BEND6, AP4E1, RAB26, PSTK, ZFPL1, ZNF496, H2AC7, CCND2, CCDC170, DLC1, TEX10, PRRC1, ZCCHC18, SS18L2, TRMT1L, NMNAT3, TERF1, RPL23, ENOSF1, SLC37A4, OTUD6B, TRHDE, SCAF1, TMEM237, ZEB1, GZMM, MCUB, MRPL39, DNLZ, IPPK, NRG1, CD109, PDE2A, KIDINS220, PAAF1, OGDHL, BICD1, SP2, ZBED11, C1QBP, CSK, SPAG1, CD44, SSU72, FOXE3, LMLN, SATB1, CBFA2T2, PSMC2, KPNB1, SCP2, NPDC1, LIMD2, G6PC3, F2RL3, TENT5B, ASZ1, PDIA2, TMEM150C, PKP2, NUFIP2, ZNF667, PSENEN, MPHOSPH10, MGAT1, SLC4A11, PDHB, DRC9, NUFIP1, MAP6D1, HECW1, CEP89, ZNF638, AGBL4, FUT4, CCDC27, ADCY8, SAMHD1, PRP4K, SLC4A2, FAM3B, ELAPOR1, SRPK1, LUC7L2, ZNF644, CCDC25, CCT8, TMEM132E, DDIT4, CALML6, CLIC4, KCNE4, OLIG3, USP48, SRRM4, SLC6A4, FNDC4, IL6R, ZNF57, SLC25A11, ZNF488, E2F2, COPS3, PM20D1, ARF6, HOXB4, TMEM219, HEG1, FKRP, CDK5, HS3ST2, VPS33A, AGFG1, VASH2, ABR, ABHD8, FLYWCH2, RAB23, RMDN1, CLVS2, RANBP2, POLQ, CACNG3, RAB7A, DNAJC16, TTC7A, YRDC, PDE10A, UQCRQ, POLK, ENTPD5, RPL35, MLLT3, DUSP14, ERF, ACCS, DNAJC2, ARHGEF7, KANSL1L, SNX10, PDE4A, SNRPG, GBF1, HEMK1, PRDM6, METTL27, ATP6V1C1, TDG, PPP1R14B, GLRB, PGM3, AK5, SPMAP2L, RBM18, EPHA5, BANK1, ZNF696, THAP11, NIBAN3, BMP7, RRAS, SP8, PCDHA12, UBE2J1, DIDO1, CLYBL, HOXD3, KHSRP, BCOR, GABRD, HELQ, ARFGAP3, DIO3, CEP76, ZDHHC16, WSCD1, TMED10, ATF7IP, TANC1, NR1H3, SHC2, LEPROTL1, TOMM34, RB1CC1, PAPOLB, CD68, MST1R, VAX2, H4C5, CTF1, TMEM168, PCDHA11, RPL9, TLCD1, SGCA, RGS5, RAB1A, ESYT3, NEO1, MYCL, EIF2B5, BAG5, HBA1, ADAP1, PLCB3, SYK, DDAH1, PODXL, RGS10, SREBF1, WNT11, PAFAH1B2, SLC2A4RG, ZBTB16, MICU2, RPP25, TP53INP2, CNIH1, DUSP8, GNPTAB, ENDOV, LAMTOR1, GPX4, PGAM5, NECAP1, SLC17A9, IFT172, DENND2D, ICA1, DNMT1, FOXD2, IGFLR1, PALM2AKAP2, GPR157, BTBD19, CPEB4, SORT1, LTK, CAD, EFS, R3HCC1L, OXCT1, ADD1, OPA3, SLF2, YPEL2, MSH4, LSM12, UFD1, IPO11, NUF2, REEP6, FRMD8, ANKRD53, CREBBP, LTB4R2, ABCA3, ZBTB26, MGMT, RFX1, WDTC1, ERAP1, ANXA3, PVALEF, PDPK1, RIOX2, ABCG4, FTCDNL1, ESCO2, LPP, PCDH7, PML, JOSD2, SYCP1, CALB2, GPR146, RPS23, COL6A1, POLR2F, CCNJL, TPM1, DBP, ANO1, COX4I2, LAPTM4A, TM9SF2, GATB, RBMXL1, DOHH, TMEM235, SPSB2, SIX5, CDK5R2, EIF3I, FAM222A, DNAJA1, FMN2, ADRA2B, NEK8, CCP110, HLX, PITX3, PKIG, DYNLT4, CSNK1A1, SORCS2, FBXW9, OSBPL3, HS2ST1, SYBU, GPC6, RIC3, FAM156A, PPIB, HOXD12, EIF2AK4, DNAH2, CADM1, E2F1, TMEM123, MYOZ3, DDA1, THOC5, RHBDF2, DLX4, SERTM1, FREM2, LNP1, MYO5A, LMTK1, ZNF324, C1QL2, RAB18, SLC67A2, AMZ2, PATZ1, DHX9, HSD3B7, STK4, KCNJ2, NHLRC4, ONECUT1, MEGF9, RWDD2A, PRR5-ARHGAP8, H3C4, OLFM2, HELZ2, NTSR2, SLC30A1, CDCA5, TPM4, MCFD2, TCF7, MRC2, RAI2, HOXC6, GPALPP1, AATF, ZNF398, HBQ1, TAGLN2, ESCO1, GCKR, ATRNL1, MMGT1, MRPL48, ZNF554, POFUT4, IER5, SLC27A5, ZNF77, TAS1R3, SRF, RSAD1, SLC18A2, HOXC5, LAMC1, TRMT11, COA4, MYCBPAP, RPUSD3, GRIA3, EPHB6, SHBG, CCN1, NLRP6, TRIP13, CDC42EP1, TAF8, ZBED4, LIAS, TUFT1, FKBP6, GSTM4, TOMM70, FYRD1, GLP1R, REV1, PRELID2, FAM227A, CNEP1R1, EXOSC1, KPNA1, POC1A, NRN1, ATP1A3, MRPS18C, CKB, PHLDA2, AQP4, LIME1, BIK, NFKB2, CHST10, AGTPBP1, CHRND, FBXO42, ALPL, VPS53, EVA1A, ZNF287, HOXC4, PFKFB2, PUS7, PTTG1IP, BAG2, KLRG2, MRPL27, CDC45, DRG2, PNISR, PKNOX1, KMT5B, SYN1, ZMYM6, NPHP1, RIMS4, ZIC3, FOXN3, PIGQ, ZNF222, GINS1, TRMT61A, TXLNA, TRNP1, TMEM179B, POLR2C, NDN, YAP1, SRSF6, ALDH3A1, EIF2B3, DCUN1D1, PODNL1, NDRG2, SLK, EXOSC3, RAP1A, RSU1, CALML5, TMEM234, RUNX2, SCRT2, SAT2, PRSS33, GTPBP3, PRC1, ATP5MK, BBS10, ZNF33B, CSF1, PSMG4, YAF2, ARSD, DHRS4L2, PPP3R2, ZNF784, ZNF491, CHST14, ZNF445, HOXC11, SLC6A16, CDC42SE2, CASR, TERF2, ADGRG2, DYNC1I2, ABCB4, COL19A1, KCNH4, CCND3, TTLL1, HMGCR, CCM2, RARA, MRPL34, CENPS-CORT, FAM43B, LTB4R, ECHDC2, CASP9, TLN1, PER1, PIWIL2, GPI, EME1, ANO8, PLEKHG3, ACP2, CITED2, AGK, RALB, BAHD1, SNRNP200, GPAM, TUBB2A, SYNPR, FA2H, SOCS1, STX10, KCTD3, KATNB1, KDM5B, MIA2, PABPN1, MAST2, LRRC3, PRMT3, PPP2R2A, CHRM4, SCAMP2, SERPINE2, WDPCP, DUSP23, CRIP3, PPIL2, DLGAP1, NADK, NSUN2, RPAIN, MYO18A, KIF22, ZNF200, ZNF239, PIKFYVE, LIN37, ISLR, SFRP4, SLCO4C1, SLC25A4, MRPS31, CDKN2A, CEP97, IL15RA, TM6SF2, PRR16, NEGR1, CCDC71, PLSCR3, CPNE3, CBY1, MAFK, PRICKLE3, SMNDC1, RNF144B, KLHDC8B, CALCR, COA8, RBP7, MCM5, BRD9, KIAA0232, BCL7C, PACRGL, DCAF4, CARMIL2, CELSR3, APBB1, CYTL1, MTIF2, PRR5L, ANKRD30BL, ACSS2, HOXD8, CACNA1S, UNC80, SLC9B2, NRARP, COMMD2, TENT5D, CREB3, DNASE1L2, PHF19, GRB2, DRGX, CLDN4, SLC25A44, LCOR, WSB2, CBX2, COQ8A, THAP2, ETV3, FASN, MDH1, PYCR2, PLAAT5, SRBD1, RUSC1, FMR1, LYPLA2, RAP2C, URM1, SLC16A11, GDF9, CFAP65, PRKG1, SAMM50, ACVR1C, CHST12, COLGALT1, DIP2B, NUTF2, PMPCA, MCEE, MEIS1, VEGFC, ULK3, CNNM3, FBXL7, CACNG7, YOD1, TESMIN, ZBTB1, SNX3, TNFRSF4, DEPDC1, PRSS23, STK17A, RASGRF2, RAB11A, TSC22D1, NAPB, CLCC1, EPDR1, ZNF623, OAT, FOXP2, SESN1, GAA, CDK10, PHC2, SORCS3, CAPG, CRISPLD2, JAGN1, PBK, DPF1, ZFAND2B, DSE, DECR1, CTIF, ZNF460, CGREF1, STRN4, RHEB, HDGF, RASEF, SLC5A6, GDE1, ARMC7, LHX1, MICALL2, ING3, SLC38A4, ACOT11, PAPPA, SCAF8, COL1A1, ULK2, IFT38, NEMP1, CIC, NFRKB, CIDEB, COX17, HOXD11, WDR31, SLC25A13, ZBTB25, CELF1, RGL1, E2F5, CYB5A, ZNF441, IRX5, EIF4A1, SLC25A45
Column: 41467_2018_6739_MOESM4_ESM.xlsx-1b_HBV-contacted_CpG_gene_list-Supplementary_Data_1b
Caption: DNA contacts, a capture approach using biotinylated oligonucleotides covering the viral genome was implemented (Methods)**1**  Supplementary Data 1

Genes (519): NSFL1C, CISD1, NAA25, H2AC20, TALDO1, CDS1, CDO1, SLC25A5, UCHL1, FADS2, COXFA4, XDH, TUBA1B, EID1, CHAC1, GAL, FSAF1, SLC7A11, ZMPSTE24, SMLR1, CYP2B6, PDK4, RPL12, FOXA3, ZNF32, CYP2C8, GSTO1, CFHR1, RPS19BP1, PET100, SGK2, RPS16, NUPR1, KLF7, SLCO4C1, AKR1B10, WNK3, SLCO1B1, NDUFB7, THNSL1, ATP1B1, RPL24, TBCE, ABCA6, PPP1R3B, FGF21, PRODH2, C8A, MRPS35, RPS8, ETFA, F13B, RSL24D1, ZNF770, DPM3, CST6, CAMK2N1, INTS10, GMNC, PSMC1, PPA2, BSCL2, CYP2A6, APOA2, MRPL3, MRPS15, PSMA7, MRPL15, CLRN3, APOC3, CCDC15, ACOX2, SUCNR1, CCL16, MRPL13, AQP11, RAB17, COX7B, GYS2, NDUFA11, SLC16A13, COA3, RPL14, COX6A1, NPW, NR5A2, H2AZ1, APOA5, RPS29, PSMB7, PIPOX, SOD1, PRADC1, RPLP0, SCGB1D2, C9orf78, SCD, USO1, COX17, PSMB6, TFCP2L1, POP1, BAX, ATP5ME, UQCRH, DDT, AMBP, ABCG2, GSTA2, TWF2, DBI, RPS12, DGAT2, OSTC, SHC1, RPS9, GCNT3, BLVRB, CTNNBL1, MRPL58, PMVK, RPS18, HMGCS2, CISD2, HINT1, AKR7A3, ADH6, MGMT, NDUFB4, HOOK1, S100P, PIR, G0S2, TNFSF10, FASTKD2, SRPRB, UGT2B4, RPSA, DMAC1, GJB2, DRG1, QRSL1, CSTB, TM7SF3, A1CF, BCAS2, MRPL30, SLC25A47, GDI2, MRPS31, CAT, DCDC1, C8B, ACAT1, NIT2, COX4I1, UGT3A1, APOH, MPC1, PFKFB1, EEF1G, SLC17A3, TBK1, GPD1, SDHB, RAB5IF, PSMD1, ABCB4, TMEM38B, DDIT4, PSMA1, MTTP, CCT8, CCDC34, ACSL1, APOA4, JKAMP, UBXN4, RPS14, EMC3, TRO, GRHPR, SREBF1, PRDM2, MOCOS, ALG8, TOMM5, FES, NDUFS4, SDSL, SEC61B, TSEN15, CYP4F2, ACOT1, PSMD4, RPS21, ABCB6, RPL10A, TMEM208, DDB2, COX7A2, DAP3, ACSM2A, EIF3K, GCHFR, UGT2B7, LSM10, ATP5MC3, XRCC5, AADAC, FOCAD, AGPAT5, PSMC3, MBL2, COX7C, UGT2B10, RPL9, ABCB11, ETNPPL, MOGAT2, CCL15, CISD3, TMEM183A, RPS10, RPL11, PSMD11, C19orf53, RPS19, PRDX2, TIMM17A, ELOB, PLG, PSMD8, EIF4EBP1, PGLYRP2, ZNF222, TFRC, ATF4, F2, ATP5PD, UQCRC1, EIF3L, SULT1B1, CCL14, INHBE, KEAP1, SLC17A1, SF3B5, SUCLG1, ZNF341, RPL13A, PCK1, ACSL4, NARS1, NDUFS6, CEBPA, RAD51C, RRM1, SOX6, MANEA, PRSS3, DCPH1, CA2, PSMC4, FAM174C, PRAP1, LSM5, PSMD3, DGCR6L, NDUFAB1, MIX23, HSDL2, PSMB4, HADH, PRDX1, ADD3, UQCRB, MAGEH1, DHRS3, RPS4X, RNFT1, NDUFA9, CYP2J2, LACTB2, TPRKB, ADRM1, LARS1, DECR1, TNFRSF10D, LGALS4, H1-4, CREG1, CMBL, WDR3, PSMD6, IDE, VLDLR, MCTS1, FMO5, ACSM2B, PKIB, TPMT, MLH1, NQO2, PLK2, BCAR3, DMRTA1, PSMB3, CYP39A1, PRRG4, MSRA, BHMT2, ARRDC3, MRPL57, MRPL41, GALM, SERPINA6, SVIP, PSMA2, EI24, NDUFS2, POMP, TEF, TMEM135, TGFBR1, MAP10, MRPL54, RDH11, RPL27, MRPL1, PON1, SLC7A2, BNIP3, RPS27A, UPB1, NDUFB5, TUBE1, FIS1, CYB5A, SERPINC1, CSRNP3, MRPL45, MAP2K2, RPL21, PFN2, PSMD14, FMO3, TOMM7, SLC6A12, PCTP, IVNS1ABP, TTPA, SLC25A13, NDUFB1, CIAO2B, ME1, UXT, TF, UROD, KARS1, SCGN, RITA1, TACO1, GBP7, AEN, HSPA9, IDH1, RPL3, PSAT1, RPS24, OXT, PTP4A2, GLUL, ACSL5, SCCPDH, SELENOH, GC, RPL7, CCNG1, ECI2, PIK3C2G, AZGP1, DNAJC12, APOC1, GHITM, SSBP1, SF3B6, RPS20, KGD4, RPS13, GPAM, SEC11C, COQ3, PSMD7, DAO, RPL34, HSD17B12, BRF2, RNF5, ANAPC16, CDKN1A, EXOSC1, CHCHD6, ASPDH, CBR1, MRPL21, SULT1A1, ARG1, G6PC1, TXN, GADD45G, MSRB1, TUBB, MTCH2, COIL, ATP6V1G1, TTC39C, COPRS, PSMB1, ANP32A, MRPL46, DNAJC17, BLOC1S2, ATP5MK, THRSP, XPOT, FABP1, ISOC2, SERPINB1, MFSD1, MRPS18B, RPL6, PSMB2, SMDT1, SLC27A2, NAA20, EPRS1, TMEM14B, SLC25A15, PQBP1, SNRPG, BBOX1, CAMLG, SLC25A33, FBP1, SMIM10L1, POLE4, PCK2, NDUFAF8, HAO2, ANGPTL8, SLC16A1, TTR, AGPAT2, EMC7, ASNS, PHF5A, ETFB, SLC25A20, FUOM, LETMD1, GAMT, SDHAF3, RPS5, NDUFB9, NQO1, CYC1, EIF3E, UGT2B15, SH3BGRL2, ADH4, SORD, SNX4, TIMM10, ATP5MC1, PANK1, AKR1C4, RPS27, KCNK5, ARL4D, NAT8, HAX1, PHYH, NDUFA1, TPI1, ENTPD5, COX8A, HACD3, CYP2C9, PGP, FGGY, CTSH, PSMB5, COX5B, NDUFA8, SESN1, DNAJC22, RPS3A, CLN8, GJB1, CTH, UQCR11, PTGR1, AGMO, GCSH, FH, CSTA, RPLP1, UQCR10, PSMA5, OTC, PRLR, RNF181, PSMC2, GRPEL1, LRRC2, RPL39, ATF5, PSMA6
Column: 41467_2018_6739_MOESM5_ESM.xlsx-Feuil1-Supplementary_Data_2_Up_regulated_mRNA_identified_in_RNAseq
Caption: differentially expressed between the two conditions (q value < 0.05) (Fig. 4a, Supplementary Table **2**)  Supplementary Data 2

Paper: PMC6189100
